Paper: PMC8387416 (part 1 of 3)
Source: Rummagene, which extracts columns of genes from supplementary tables. Genes are given as human symbols even where the study used another organism, and not in the table's order.

Column: 41467_2021_25361_MOESM4_ESM.xlsx-Sheet1-Unnamed_1
Caption: by hierarchical clustering, using “SciPy” package in Python (Fig. 5b, c and Supplementary Data **1**)  Supplementary Data 1
Genes (13): ARID5B, BCOR, CRYM, FANCL, FOXC2, ICAM4, IFIT3, LRRC8B, MX1, PPP1R14B, PRKD2, SLC60A1, STING1

Column: 41467_2021_25361_MOESM4_ESM.xlsx-Sheet1-Unnamed_2
Caption: by hierarchical clustering, using “SciPy” package in Python (Fig. 5b, c and Supplementary Data **1**)  Supplementary Data 1
Genes (15): ANKMY2, BCORL1, BHLHA15, CD69, CREBBP, CTTNBP2NL, DNAJB9, HELZ2, ISG20, KRT10, PHF7, RPL32, SLC60A1, SMIM29, TFRC

Column: 41467_2021_25361_MOESM4_ESM.xlsx-Sheet1-Unnamed_3
Caption: by hierarchical clustering, using “SciPy” package in Python (Fig. 5b, c and Supplementary Data **1**)  Supplementary Data 1
Genes (14): AARS2, APOBEC3D, DNAJB9, DSEL, HELZ2, LANCL2, PPP1R10, RASGEF1B, TIGD7, TP53I11, TSC22D3, TTC33, ZFP36, ZNF511

Column: 41467_2021_25361_MOESM4_ESM.xlsx-Sheet1-Unnamed_4
Caption: by hierarchical clustering, using “SciPy” package in Python (Fig. 5b, c and Supplementary Data **1**)  Supplementary Data 1
Genes (15): BCL2L2, CTSV, CXXC5, EPS8L1, FBXL13, IFI6, LANCL2, MX1, NDP, PFKFB3, RAMP1, SERTAD2, SHF, TCEA1, UGT1A1

Column: 41467_2021_25361_MOESM4_ESM.xlsx-Sheet1-Unnamed_5
Caption: by hierarchical clustering, using “SciPy” package in Python (Fig. 5b, c and Supplementary Data **1**)  Supplementary Data 1
Genes (15): ATF5, CDK18, CERCAM, ESF1, FOS, IFIT1, LACTB2, METTL21A, MX1, RNASEH2C, ST3GAL1, STAT2, TBC1D10A, TMEM176A, USP18

Column: 41467_2021_25361_MOESM4_ESM.xlsx-Sheet1-Unnamed_6
Caption: by hierarchical clustering, using “SciPy” package in Python (Fig. 5b, c and Supplementary Data **1**)  Supplementary Data 1
Genes (15): BCOR, DNA2, DNTTIP2, FAM234B, IFIT1, LUC7L, PLAAT4, PLSCR4, PRKCD, SLC1A3, STARD4, STAT2, TRMO, UBE2L6, UGT1A6

Column: 41467_2021_25361_MOESM4_ESM.xlsx-Sheet1-Unnamed_7
Caption: by hierarchical clustering, using “SciPy” package in Python (Fig. 5b, c and Supplementary Data **1**)  Supplementary Data 1
Genes (15): BCORL1, BST2, CHMP4A, CILP2, FAM110C, GCNT4, IFNL3, IFRD1, KBTBD8, RPL32, SERPINB2, SLC1A3, TCEAL2, TFRC, UCP2

Column: 41467_2021_25361_MOESM4_ESM.xlsx-Sheet1-Unnamed_8
Caption: by hierarchical clustering, using “SciPy” package in Python (Fig. 5b, c and Supplementary Data **1**)  Supplementary Data 1
Genes (15): ADI1, ARMC5, DVL1, FGF19, FSTL1, H3C11, H4C12, HSD17B8, IFNL3, JAK2, KLHL22, LAP3, MIDN, SERPINB2, TFEB

Column: 41467_2021_25361_MOESM4_ESM.xlsx-Sheet1-Unnamed_9
Caption: by hierarchical clustering, using “SciPy” package in Python (Fig. 5b, c and Supplementary Data **1**)  Supplementary Data 1
Genes (14): B3GALT5, CDC42EP4, GBP4, HLA-DPB1, ISG20, KANSL1, KLF9, LRRC37A2, NHP2, OSGIN1, PPP1R10, SYT7, TNFSF13B, UTP25

Column: 41467_2021_25361_MOESM4_ESM.xlsx-Sheet1-Unnamed_10
Caption: by hierarchical clustering, using “SciPy” package in Python (Fig. 5b, c and Supplementary Data **1**)  Supplementary Data 1
Genes (14): CMPK2, FAM111B, FMR1, FOSB, HLA-DQA2, IRF5, ISG20, NANOS1, RBM4B, RNASEH2C, SLC26A9, TMEM139, UXT, ZNF792

Column: 41467_2021_25361_MOESM4_ESM.xlsx-Sheet1-Unnamed_11
Caption: by hierarchical clustering, using “SciPy” package in Python (Fig. 5b, c and Supplementary Data **1**)  Supplementary Data 1
Genes (14): AREG, ARSL, C3, CMPK2, HSPA6, ING4, KHNYN, LUC7L, MAFF, NOL4L, OGFR, SSR1, TREX1, UGT1A10

Column: 41467_2021_25361_MOESM4_ESM.xlsx-Sheet1-Unnamed_12
Caption: by hierarchical clustering, using “SciPy” package in Python (Fig. 5b, c and Supplementary Data **1**)  Supplementary Data 1
Genes (14): BCAS1, EDN2, EGR1, HERC5, ISG15, LYPD1, NFATC4, PEDS1, RPSA, SRGAP2, THBS1, TREX1, UGT1A1, UGT1A4

Column: 41467_2021_25361_MOESM4_ESM.xlsx-Sheet1-Unnamed_13
Caption: by hierarchical clustering, using “SciPy” package in Python (Fig. 5b, c and Supplementary Data **1**)  Supplementary Data 1
Genes (15): CD274, DPH3, EGR1, IGF2BP2, NDUFAF8, OASL, ODAM, POLR1G, POLR2J, RALB, RPL37, RPLP1, RTN4R, SLC25A28, SPSB2

Column: 41467_2021_25361_MOESM4_ESM.xlsx-Sheet1-Unnamed_14
Caption: by hierarchical clustering, using “SciPy” package in Python (Fig. 5b, c and Supplementary Data **1**)  Supplementary Data 1
Genes (15): CABYR, FJX1, HNRNPH3, IER5L, NHP2, NLRC5, PLEKHH3, PSMB9, SERPINB8, SLC34A2, TBC1D10A, TLR5, TNFAIP3, UBA52, YLPM1

Column: 41467_2021_25361_MOESM4_ESM.xlsx-Sheet1-Unnamed_15
Caption: by hierarchical clustering, using “SciPy” package in Python (Fig. 5b, c and Supplementary Data **1**)  Supplementary Data 1
Genes (14): BCL7B, CYP1B1, HERC5, HSPH1, IFITM1, PDE3A, PEBP1, PEX11B, PEX6, TMEM176A, TOX3, TRIM31, TSTD1, ZNFX1

Column: 41467_2021_25361_MOESM4_ESM.xlsx-Sheet1-Unnamed_16
Caption: by hierarchical clustering, using “SciPy” package in Python (Fig. 5b, c and Supplementary Data **1**)  Supplementary Data 1
Genes (14): CLEC7A, GRB7, IER5L, KDM4B, NCOA5, PARP12, PDGFRL, PLAAT4, RAB11FIP1, RNASEH2C, RTN4RL2, STC2, TPGS2, ZSWIM4

Column: 41467_2021_25361_MOESM4_ESM.xlsx-Sheet1-Unnamed_17
Caption: by hierarchical clustering, using “SciPy” package in Python (Fig. 5b, c and Supplementary Data **1**)  Supplementary Data 1
Genes (13): CIMAP1B, CST6, GLIS3, IDI1, IFI16, MYZAP, SNRPF, SP140L, SPRED3, STYK1, TRIM22, UGT1A6, WIPF3

Column: 41467_2021_25361_MOESM4_ESM.xlsx-Sheet1-Unnamed_18
Caption: by hierarchical clustering, using “SciPy” package in Python (Fig. 5b, c and Supplementary Data **1**)  Supplementary Data 1
Genes (13): BET1L, CILP2, CLDN2, CYP24A1, FSCN1, H2AC12, IFIT1B, NFKBIA, NKX6-1, PML, SPTSSA, TGFBR3, TRIM15

Column: 41467_2021_25361_MOESM4_ESM.xlsx-Sheet1-Unnamed_19
Caption: by hierarchical clustering, using “SciPy” package in Python (Fig. 5b, c and Supplementary Data **1**)  Supplementary Data 1
Genes (13): DEK, ERCC6, GSE1, H4C3, HLA-DPB1, IFI6, LIPE, NLRC5, NR1H4, PPM1K, PRR15L, RNF19A, XPOT

Column: 41467_2021_25361_MOESM4_ESM.xlsx-Sheet1-Unnamed_20
Caption: by hierarchical clustering, using “SciPy” package in Python (Fig. 5b, c and Supplementary Data **1**)  Supplementary Data 1
Genes (13): ADM2, C1QBP, DDIT4, DDX60, FSTL1, H4C12, MAX, MYORG, PLAC8, POLR2J, RNF19B, SOCS3, ZNFX1

Column: 41467_2021_25361_MOESM4_ESM.xlsx-Sheet1-Unnamed_21
Caption: by hierarchical clustering, using “SciPy” package in Python (Fig. 5b, c and Supplementary Data **1**)  Supplementary Data 1
Genes (13): BCL3, EIF5A, FJX1, H2BC3, HLA-DOA, HLA-DQA2, NOL4L, PDGFRL, PEF1, RNF122, RPS6KA2, TMEM140, TMEM37

Column: 41467_2021_25361_MOESM4_ESM.xlsx-Sheet1-Unnamed_22
Caption: by hierarchical clustering, using “SciPy” package in Python (Fig. 5b, c and Supplementary Data **1**)  Supplementary Data 1
Genes (13): ARRDC3, CCDC7, GALNT4, GRB7, IFI16, MAT2A, NAB2, NEDD8, OAS2, PARP10, PLEKHG6, TUBB4A, ZC2HC1A

Column: 41467_2021_25361_MOESM4_ESM.xlsx-Sheet1-Unnamed_23
Caption: by hierarchical clustering, using “SciPy” package in Python (Fig. 5b, c and Supplementary Data **1**)  Supplementary Data 1
Genes (13): AMD1, CNIH4, GPT2, H2BC26, NMT2, PIM1, PLAC8, REEP3, TFAP2C, USP18, VPS25, ZC3HAV1, ZNG1E

Column: 41467_2021_25361_MOESM4_ESM.xlsx-Sheet1-Unnamed_24
Caption: by hierarchical clustering, using “SciPy” package in Python (Fig. 5b, c and Supplementary Data **1**)  Supplementary Data 1
Genes (12): BCL6, CLDN10, H1-1, HSD17B2, IDI1, PLEKHG3, REEP2, RNF19B, TEX264, THEMIS2, UBE2L6, UGT1A10

Column: 41467_2021_25361_MOESM4_ESM.xlsx-Sheet1-Unnamed_25
Caption: by hierarchical clustering, using “SciPy” package in Python (Fig. 5b, c and Supplementary Data **1**)  Supplementary Data 1
Genes (12): AREG, CAP2, CDC42EP2, ETV7, GSTM3, HSBP1L1, LMO2, PHLDA2, RAB3IP, SLC29A4, TAF7, TMEM140

Column: 41467_2021_25361_MOESM4_ESM.xlsx-Sheet1-Unnamed_26
Caption: by hierarchical clustering, using “SciPy” package in Python (Fig. 5b, c and Supplementary Data **1**)  Supplementary Data 1
Genes (12): EEF1B2, GLIS2, IFI16, KLF9, LGALS9C, MOV10, PARP10, PLEKHJ1, SP140, TSKU, UGT1A4, VRK3

Column: 41467_2021_25361_MOESM4_ESM.xlsx-Sheet1-Unnamed_27
Caption: by hierarchical clustering, using “SciPy” package in Python (Fig. 5b, c and Supplementary Data **1**)  Supplementary Data 1
Genes (12): ACTA1, ANP32E, BET1L, BST2, CDKN1C, IFI35, ING5, NOL4L, RPS29, SOCS1, ST6GALNAC2, TACSTD2

Column: 41467_2021_25361_MOESM4_ESM.xlsx-Sheet1-Unnamed_28
Caption: by hierarchical clustering, using “SciPy” package in Python (Fig. 5b, c and Supplementary Data **1**)  Supplementary Data 1
Genes (11): BCL2L14, CEMIP, H2BC14, IFNL2, MYSM1, OTUD6B, PCGF5, PIK3IP1, TFAP2C, TUBB4A, USP18

Column: 41467_2021_25361_MOESM4_ESM.xlsx-Sheet1-Unnamed_29
Caption: by hierarchical clustering, using “SciPy” package in Python (Fig. 5b, c and Supplementary Data **1**)  Supplementary Data 1
Genes (12): BAAT, CDC42EP2, FBXL8, GBP1, HRAS, NNMT, PCDHA6, POU2AF3, QKI, SLC34A2, SP110, UBE2L6

Column: 41467_2021_25361_MOESM4_ESM.xlsx-Sheet1-Unnamed_30
Caption: by hierarchical clustering, using “SciPy” package in Python (Fig. 5b, c and Supplementary Data **1**)  Supplementary Data 1
Genes (12): ACE2, BATF2, CYP1B1, ENSA, IFIH1, IRF2, LMO2, NDUFS6, PSPH, SESN2, SLC26A2, TXNIP

Column: 41467_2021_25361_MOESM4_ESM.xlsx-Sheet1-Unnamed_31
Caption: by hierarchical clustering, using “SciPy” package in Python (Fig. 5b, c and Supplementary Data **1**)  Supplementary Data 1
Genes (11): BLOC1S2, BST2, CAVIN3, HLA-B, HLA-DRB5, IER5L, MID1IP1, MRPL18, NAPA, POTEF, RDM1

Column: 41467_2021_25361_MOESM4_ESM.xlsx-Sheet1-Unnamed_32
Caption: by hierarchical clustering, using “SciPy” package in Python (Fig. 5b, c and Supplementary Data **1**)  Supplementary Data 1
Genes (12): CKLF-CMTM1, DKK1, GALNT12, H2AC21, IER2, KLF2, KRT15, LAP3, SAMD9, SETD7, SULF2, VAMP5

Column: 41467_2021_25361_MOESM4_ESM.xlsx-Sheet1-Unnamed_33
Caption: by hierarchical clustering, using “SciPy” package in Python (Fig. 5b, c and Supplementary Data **1**)  Supplementary Data 1
Genes (12): ADAM10, BTN3A3, GBP4, GSE1, HSPA1B, IFNL2, IRF5, LAMP3, MRPS17, PITPNA, RPL36, TTYH1

Column: 41467_2021_25361_MOESM4_ESM.xlsx-Sheet1-Unnamed_34
Caption: by hierarchical clustering, using “SciPy” package in Python (Fig. 5b, c and Supplementary Data **1**)  Supplementary Data 1
Genes (12): BCL3, CEBPD, CHST4, DDX5, GAR1, GPRC5A, HOXB4, KLK11, NDUFA5, OPTN, PEX10, SP110

Column: 41467_2021_25361_MOESM4_ESM.xlsx-Sheet1-Unnamed_35
Caption: by hierarchical clustering, using “SciPy” package in Python (Fig. 5b, c and Supplementary Data **1**)  Supplementary Data 1
Genes (11): ANG, CHAC1, H4C4, LAP3, MAFF, MFSD1, MX2, NDUFS7, RTP4, S100A16, SOCS3

Column: 41467_2021_25361_MOESM4_ESM.xlsx-Sheet1-Unnamed_36
Caption: by hierarchical clustering, using “SciPy” package in Python (Fig. 5b, c and Supplementary Data **1**)  Supplementary Data 1
Genes (12): ARRDC4, BLCAP, DHX58, FUCA1, GRB7, HLA-DQA1, IFNL1, PFDN2, POMP, PSD3, RASGRP3, RBM3

Column: 41467_2021_25361_MOESM4_ESM.xlsx-Sheet1-Unnamed_37
Caption: by hierarchical clustering, using “SciPy” package in Python (Fig. 5b, c and Supplementary Data **1**)  Supplementary Data 1
Genes (12): CD274, CYP24A1, FST, GBP4, IQCH, IQCK, MEAK7, NMI, POU2AF3, SLC25A3, SMIM15, YPEL3

Column: 41467_2021_25361_MOESM4_ESM.xlsx-Sheet1-Unnamed_38
Caption: by hierarchical clustering, using “SciPy” package in Python (Fig. 5b, c and Supplementary Data **1**)  Supplementary Data 1
Genes (11): BCL7C, CXCL10, DYNC1LI2, FASN, HSPA1L, NDRG4, PLA1A, RARA, RPS12, SAA2-SAA4, VWA8

Column: 41467_2021_25361_MOESM4_ESM.xlsx-Sheet1-Unnamed_39
Caption: by hierarchical clustering, using “SciPy” package in Python (Fig. 5b, c and Supplementary Data **1**)  Supplementary Data 1
Genes (10): AGT, AKR1B10, CLN6, HSPA1A, IFIT3, PARP9, PEA15, PSMB9, SS18L2, TXNIP

Column: 41467_2021_25361_MOESM4_ESM.xlsx-Sheet1-Unnamed_40
Caption: by hierarchical clustering, using “SciPy” package in Python (Fig. 5b, c and Supplementary Data **1**)  Supplementary Data 1
Genes (10): COA6, H4C8, ICAM3, IFIT1, MGLL, MX2, PARP12, SERPINA4, SERPINH1, U2AF2

Column: 41467_2021_25361_MOESM4_ESM.xlsx-Sheet1-Unnamed_41
Caption: by hierarchical clustering, using “SciPy” package in Python (Fig. 5b, c and Supplementary Data **1**)  Supplementary Data 1
Genes (8): COX17, EBPL, HBEGF, IFITM1, METTL1, MUC13, RARRES1, SLC1A3

Column: 41467_2021_25361_MOESM4_ESM.xlsx-Sheet1-Unnamed_42
Caption: by hierarchical clustering, using “SciPy” package in Python (Fig. 5b, c and Supplementary Data **1**)  Supplementary Data 1
Genes (10): AKAP12, AKR1C1, CMPK2, FXYD1, GTPBP2, HPS1, ICAM5, MCTP1, NR1H4, PNPT1

Column: 41467_2021_25361_MOESM4_ESM.xlsx-Sheet1-Unnamed_43
Caption: by hierarchical clustering, using “SciPy” package in Python (Fig. 5b, c and Supplementary Data **1**)  Supplementary Data 1
Genes (10): ADI1, BORA, CDC37L1, CEMIP, DHX58, HERC5, MCAM, PLAC8, TRIM22, VAPA

Column: 41467_2021_25361_MOESM4_ESM.xlsx-Sheet1-Unnamed_44
Caption: by hierarchical clustering, using “SciPy” package in Python (Fig. 5b, c and Supplementary Data **1**)  Supplementary Data 1
Genes (9): COQ10B, DTX2, DYNLRB1, GGH, HIRA, IFI44, MYZAP, OASL, UBA7

Column: 41467_2021_25361_MOESM4_ESM.xlsx-Sheet1-Unnamed_45
Caption: by hierarchical clustering, using “SciPy” package in Python (Fig. 5b, c and Supplementary Data **1**)  Supplementary Data 1
Genes (10): CD47, GFAP, GGCT, H3-5, NLRC5, PARP14, PML, RPS26, TLCD4-RWDD3, TSPAN8

Column: 41467_2021_25361_MOESM4_ESM.xlsx-Sheet1-Unnamed_46
Caption: by hierarchical clustering, using “SciPy” package in Python (Fig. 5b, c and Supplementary Data **1**)  Supplementary Data 1
Genes (10): CD274, ENSA, EPSTI1, HPSE, PDGFRL, PEX11A, POLR2I, RPP25, SUMO3, TMPRSS3

Column: 41467_2021_25361_MOESM4_ESM.xlsx-Sheet1-Unnamed_47
Caption: by hierarchical clustering, using “SciPy” package in Python (Fig. 5b, c and Supplementary Data **1**)  Supplementary Data 1
Genes (10): APOL6, EML2, HIRA, NSDHL, PSMB9, RASSF5, REEP2, RPL34, SREBF1, TSKU

Column: 41467_2021_25361_MOESM4_ESM.xlsx-Sheet1-Unnamed_48
Caption: by hierarchical clustering, using “SciPy” package in Python (Fig. 5b, c and Supplementary Data **1**)  Supplementary Data 1
Genes (10): ACSL1, CAVIN3, CFHR1, EMP1, FBLN1, H2AC15, PARP10, SGK2, TRANK1, ZSWIM9

Column: 41467_2021_25361_MOESM4_ESM.xlsx-Sheet1-Unnamed_49
Caption: by hierarchical clustering, using “SciPy” package in Python (Fig. 5b, c and Supplementary Data **1**)  Supplementary Data 1
Genes (10): ACE2, ATP2B4, CD68, CRIPT, IFITM1, JUND, NDUFB1, PPM1K, SERPINA4, ZNF639

Column: 41467_2021_25361_MOESM4_ESM.xlsx-Sheet1-Unnamed_50
Caption: by hierarchical clustering, using “SciPy” package in Python (Fig. 5b, c and Supplementary Data **1**)  Supplementary Data 1
Genes (10): ACYP2, ASTE1, DDX60, HSPB1, PARP12, PDCD5, PPM1L, S100A13, SP110, TLE2

Column: 41467_2021_25361_MOESM4_ESM.xlsx-Sheet1-Unnamed_51
Caption: by hierarchical clustering, using “SciPy” package in Python (Fig. 5b, c and Supplementary Data **1**)  Supplementary Data 1
Genes (10): BATF2, BORCS7, CNOT9, ITGA1, PPIA, TAP1, TGFB2, TRIM15, TYMP, ZSCAN2

Column: 41467_2021_25361_MOESM4_ESM.xlsx-Sheet1-Unnamed_52
Caption: by hierarchical clustering, using “SciPy” package in Python (Fig. 5b, c and Supplementary Data **1**)  Supplementary Data 1
Genes (10): AKR1C1, BCL7C, HSD17B2, KBTBD8, MX2, PRR15, SCARA3, SCD, ST6GALNAC2, TRIM22

Column: 41467_2021_25361_MOESM4_ESM.xlsx-Sheet1-Unnamed_53
Caption: by hierarchical clustering, using “SciPy” package in Python (Fig. 5b, c and Supplementary Data **1**)  Supplementary Data 1
Genes (10): CLU, CPD, DHX58, FOSL1, IFI44, KCTD3, RNF122, SERPINB2, ST20-MTHFS, TYW3

Column: 41467_2021_25361_MOESM4_ESM.xlsx-Sheet1-Unnamed_54
Caption: by hierarchical clustering, using “SciPy” package in Python (Fig. 5b, c and Supplementary Data **1**)  Supplementary Data 1
Genes (9): ALDH18A1, CXCL10, ID3, INSIG1, IRAK1, PEA15, PER1, SAMHD1, TM4SF4

Column: 41467_2021_25361_MOESM4_ESM.xlsx-Sheet1-Unnamed_55
Caption: by hierarchical clustering, using “SciPy” package in Python (Fig. 5b, c and Supplementary Data **1**)  Supplementary Data 1
Genes (10): CAPZB, CHST4, COX7A2, EPSTI1, FOS, GNAZ, SAA2, SAP30L, STAT1, ZDHHC2

Column: 41467_2021_25361_MOESM4_ESM.xlsx-Sheet1-Unnamed_56
Caption: by hierarchical clustering, using “SciPy” package in Python (Fig. 5b, c and Supplementary Data **1**)  Supplementary Data 1
Genes (10): AGTRAP, ALG6, CDKN3, H2BC13, IFI44, IFIT2, LBH, NUCLEOLIN, TRANK1, TSLIG3C

Column: 41467_2021_25361_MOESM4_ESM.xlsx-Sheet1-Unnamed_57
Caption: by hierarchical clustering, using “SciPy” package in Python (Fig. 5b, c and Supplementary Data **1**)  Supplementary Data 1
Genes (10): AKR1B15, AMIGO2, AQP5, CCDC134, CNP, DNAAF3, HES4, PPM1K, SRSF2, TMA7

Column: 41467_2021_25361_MOESM4_ESM.xlsx-Sheet1-Unnamed_58
Caption: by hierarchical clustering, using “SciPy” package in Python (Fig. 5b, c and Supplementary Data **1**)  Supplementary Data 1
Genes (10): ANKRD33B, CEACAM1, CTXN1, EPSTI1, MARCKSL1, MLKL, PCDHA3, RBM12, STX3, TGFA

Column: 41467_2021_25361_MOESM4_ESM.xlsx-Sheet1-Unnamed_59
Caption: by hierarchical clustering, using “SciPy” package in Python (Fig. 5b, c and Supplementary Data **1**)  Supplementary Data 1
Genes (10): APOL6, CCDC110, DDX60, MVK, OAS2, PTMA, RNF126, TNFRSF11B, TRIM15, TXNIP

Column: 41467_2021_25361_MOESM4_ESM.xlsx-Sheet1-Unnamed_60
Caption: by hierarchical clustering, using “SciPy” package in Python (Fig. 5b, c and Supplementary Data **1**)  Supplementary Data 1
Genes (10): CDC25A, DHCR7, FOSL1, MCRIP1, MOK, TAP1, THEMIS2, TMEM14C, TRANK1, TTYH1

Column: 41467_2021_25361_MOESM4_ESM.xlsx-Sheet1-Unnamed_61
Caption: by hierarchical clustering, using “SciPy” package in Python (Fig. 5b, c and Supplementary Data **1**)  Supplementary Data 1
Genes (10): ATP5MF, CACNG4, CCL5, DKK3, FXYD1, IFITM2, PALMD, RDH13, SULF2, ZNF316

Column: 41467_2021_25361_MOESM4_ESM.xlsx-Sheet1-Unnamed_62
Caption: by hierarchical clustering, using “SciPy” package in Python (Fig. 5b, c and Supplementary Data **1**)  Supplementary Data 1
Genes (10): APOBEC3G, AQP4, CLDN1, DUS1L, GLOD4, H2BC11, MASTL, RNF122, UBE2D2, UCP2

Column: 41467_2021_25361_MOESM4_ESM.xlsx-Sheet1-Unnamed_63
Caption: by hierarchical clustering, using “SciPy” package in Python (Fig. 5b, c and Supplementary Data **1**)  Supplementary Data 1
Genes (9): ATF2, C2CD4B, LGALS9, MUC1, NT5C3A, PIGN, SARNP, TAP1, VSIR

Column: 41467_2021_25361_MOESM4_ESM.xlsx-Sheet1-Unnamed_64
Caption: by hierarchical clustering, using “SciPy” package in Python (Fig. 5b, c and Supplementary Data **1**)  Supplementary Data 1
Genes (10): C2CD4A, ETV7, ITIH2, MDK, NT5C3A, PYURF, SAMHD1, SIDT2, SUMO3, ZNF488

Column: 41467_2021_25361_MOESM4_ESM.xlsx-Sheet1-Unnamed_65
Caption: by hierarchical clustering, using “SciPy” package in Python (Fig. 5b, c and Supplementary Data **1**)  Supplementary Data 1
Genes (10): GCNT3, GLRX, H4C1, IFNB1, PIK3AP1, POLR1G, RCAN1, SAMHD1, SREBF1, TRIM21

Column: 41467_2021_25361_MOESM4_ESM.xlsx-Sheet1-Unnamed_66
Caption: by hierarchical clustering, using “SciPy” package in Python (Fig. 5b, c and Supplementary Data **1**)  Supplementary Data 1
Genes (9): ATP5F1D, CGRRF1, ERP27, GTF3C6, IFI44L, LAMTOR1, SFPQ, STAT1, UGT1A3

Column: 41467_2021_25361_MOESM4_ESM.xlsx-Sheet1-Unnamed_67
Caption: by hierarchical clustering, using “SciPy” package in Python (Fig. 5b, c and Supplementary Data **1**)  Supplementary Data 1
Genes (10): ADI1, ASS1, DAP, IFIT2, IRF7, KREMEN2, RSAD2, SMIM26, TTK, ZNF618

Column: 41467_2021_25361_MOESM4_ESM.xlsx-Sheet1-Unnamed_68
Caption: by hierarchical clustering, using “SciPy” package in Python (Fig. 5b, c and Supplementary Data **1**)  Supplementary Data 1
Genes (10): ALG8, ASS1, ENOX2, IHH, IRF7, LGALS9C, OAS2, PRH1, THBS1, ZDHHC18

Column: 41467_2021_25361_MOESM4_ESM.xlsx-Sheet1-Unnamed_69
Caption: by hierarchical clustering, using “SciPy” package in Python (Fig. 5b, c and Supplementary Data **1**)  Supplementary Data 1
Genes (10): ADGRB2, CAVIN3, DDX39A, DENND5A, F2RL1, LGALS9, PDCD5, SCIN, THEMIS2, TPT1

Column: 41467_2021_25361_MOESM4_ESM.xlsx-Sheet1-Unnamed_70
Caption: by hierarchical clustering, using “SciPy” package in Python (Fig. 5b, c and Supplementary Data **1**)  Supplementary Data 1
Genes (10): ADM, AFG2B, ALDH1L2, DBP, HERC6, IFI35, IFI44L, LGALS9, R3HDM4, SREK1IP1

Column: 41467_2021_25361_MOESM4_ESM.xlsx-Sheet1-Unnamed_71
Caption: by hierarchical clustering, using “SciPy” package in Python (Fig. 5b, c and Supplementary Data **1**)  Supplementary Data 1
Genes (10): DBP, H3C4, ID1, IDO1, IFI27, IFNB1, IRAK1, PCDHA1, TMEM161B, UBA2

Column: 41467_2021_25361_MOESM4_ESM.xlsx-Sheet1-Unnamed_72
Caption: by hierarchical clustering, using “SciPy” package in Python (Fig. 5b, c and Supplementary Data **1**)  Supplementary Data 1
Genes (10): BCAM, CRABP2, ETV7, GRB10, HSPH1, IDO1, MOXD1, PCGF5, PHACTR2, PTX3

Column: 41467_2021_25361_MOESM4_ESM.xlsx-Sheet1-Unnamed_73
Caption: by hierarchical clustering, using “SciPy” package in Python (Fig. 5b, c and Supplementary Data **1**)  Supplementary Data 1
Genes (8): ABI3BP, CD24, GBP1, IFI44L, IFI6, PACC1, RSRC2, TNFSF10

Column: 41467_2021_25361_MOESM4_ESM.xlsx-Sheet1-Unnamed_74
Caption: by hierarchical clustering, using “SciPy” package in Python (Fig. 5b, c and Supplementary Data **1**)  Supplementary Data 1
Genes (10): CXCL5, H2AC11, IFIH1, RBCK1, RBM34, RPS19, SAMD9L, STRA6, TENT5A, UNC5A

Column: 41467_2021_25361_MOESM4_ESM.xlsx-Sheet1-Unnamed_75
Caption: by hierarchical clustering, using “SciPy” package in Python (Fig. 5b, c and Supplementary Data **1**)  Supplementary Data 1
Genes (9): DEGS2, HEXA, IFI35, IFITM2, MT2A, NUCLEOLIN, PET100, SAMD9L, SERPINB8

Column: 41467_2021_25361_MOESM4_ESM.xlsx-Sheet1-Unnamed_76
Caption: by hierarchical clustering, using “SciPy” package in Python (Fig. 5b, c and Supplementary Data **1**)  Supplementary Data 1
Genes (10): CIB2, FCGBP, ID1, IDO1, PLXND1, RIGI, RPS27A, S100A2, SKAP1, WSB2

Column: 41467_2021_25361_MOESM4_ESM.xlsx-Sheet1-Unnamed_77
Caption: by hierarchical clustering, using “SciPy” package in Python (Fig. 5b, c and Supplementary Data **1**)  Supplementary Data 1
Genes (9): ALDH1L1, BBC3, BCAM, COA4, GBP1, H3C2, SEC11C, TMEM258, UGCG

Column: 41467_2021_25361_MOESM4_ESM.xlsx-Sheet1-Unnamed_78
Caption: by hierarchical clustering, using “SciPy” package in Python (Fig. 5b, c and Supplementary Data **1**)  Supplementary Data 1
Genes (10): MT2A, MUC5AC, MYD88, OAS3, OGFR, PTTG2, RPS16, SS18, TFAP2C, TRIM8

Column: 41467_2021_25361_MOESM4_ESM.xlsx-Sheet1-Unnamed_79
Caption: by hierarchical clustering, using “SciPy” package in Python (Fig. 5b, c and Supplementary Data **1**)  Supplementary Data 1
Genes (10): ABI3BP, CD47, DDIT3, IFIH1, NCOA5, ORC6, SAMD9, TMA7, TSPAN7, ZNG1A

Column: 41467_2021_25361_MOESM4_ESM.xlsx-Sheet1-Unnamed_80
Caption: by hierarchical clustering, using “SciPy” package in Python (Fig. 5b, c and Supplementary Data **1**)  Supplementary Data 1
Genes (9): CLTRN, LAMP3, MYLK, PABPN1, RPL18, SAMD9L, TNFRSF11B, UGT1A7, UTP20

Column: 41467_2021_25361_MOESM4_ESM.xlsx-Sheet1-Unnamed_81
Caption: by hierarchical clustering, using “SciPy” package in Python (Fig. 5b, c and Supplementary Data **1**)  Supplementary Data 1
Genes (9): CP, FGD3, ISG15, LGALS9B, LIFR, PDZK1IP1, RNF103-CHMP3, SURF6, TMEM62

Column: 41467_2021_25361_MOESM4_ESM.xlsx-Sheet1-Unnamed_82
Caption: by hierarchical clustering, using “SciPy” package in Python (Fig. 5b, c and Supplementary Data **1**)  Supplementary Data 1
Genes (10): GPBP1L1, KIF5C, MCRIP1, MT2A, NDRG4, PSMA3, SAT1, SLC15A3, TRIM14, UBTD2

Column: 41467_2021_25361_MOESM4_ESM.xlsx-Sheet1-Unnamed_83
Caption: by hierarchical clustering, using “SciPy” package in Python (Fig. 5b, c and Supplementary Data **1**)  Supplementary Data 1
Genes (10): ACTA2, BATF2, BTAF1, CCR1, CHCHD5, MRC2, OAS3, PRXL2A, SAMD9, UNC5A

Column: 41467_2021_25361_MOESM4_ESM.xlsx-Sheet1-Unnamed_84
Caption: by hierarchical clustering, using “SciPy” package in Python (Fig. 5b, c and Supplementary Data **1**)  Supplementary Data 1
Genes (10): ACTBL2, AKR1B10, APOL3, ATAD3B, CSNK1G2, HLA-B, LAMP3, OPTN, PALMD, SFTA2

Column: 41467_2021_25361_MOESM4_ESM.xlsx-Sheet1-Unnamed_85
Caption: by hierarchical clustering, using “SciPy” package in Python (Fig. 5b, c and Supplementary Data **1**)  Supplementary Data 1
Genes (10): ATP5MK, DDX60L, EGR1, H2AX, MON1A, PSG4, RTP4, SERPINA4, SLC15A3, ZCCHC2

Column: 41467_2021_25361_MOESM4_ESM.xlsx-Sheet1-Unnamed_86
Caption: by hierarchical clustering, using “SciPy” package in Python (Fig. 5b, c and Supplementary Data **1**)  Supplementary Data 1
Genes (10): CTSH, DBF4B, HSPA8, LAMA3, MOB3C, OAS3, PPIAL4A, RARRES1, SLC16A14, URB2

Column: 41467_2021_25361_MOESM4_ESM.xlsx-Sheet1-Unnamed_87
Caption: by hierarchical clustering, using “SciPy” package in Python (Fig. 5b, c and Supplementary Data **1**)  Supplementary Data 1
Genes (9): CTNNBIP1, IFNL1, MAP2K6, NID1, RPL23, RTP4, TBC1D4, TCEA2, UGT1A8

Column: 41467_2021_25361_MOESM4_ESM.xlsx-Sheet1-Unnamed_88
Caption: by hierarchical clustering, using “SciPy” package in Python (Fig. 5b, c and Supplementary Data **1**)  Supplementary Data 1
Genes (9): ARMC9, CARD16, DHDH, EIF4EBP3, INTS8, OAS1, ULK3, VSIG1, ZBP1
